Gene lists read by software from the paper's tables and supplementary files (Rummagene). Names were converted to human gene symbols, whatever the organism studied; row order is not kept.

Genes (113): AKR1B1, ARHGEF38, ATP1A1, AUP1, B2M, BAZ2B, BCL2L1, BHLHE40, BUB3, CCDC107, CD46, CDADC1, CHML, CLTC, COL6A1, COX4I1, CSDE1, CYB561D2, DDX6, E2F7, EEF1G, EFNA5, EIF2S3B, EIF4EBP2, FADS2, FLOT2, FTSJ3, GM2A, GPATCH1, HEMK1, HLA-A, HMGA1, IGSF3, ILF3, ITGA2, KIF15, LCK, LDHA, LRIG2, MBD1, MBD2, MCM7, MDM2, MEGF8, MT-ND4L, MTX1, MZT2A, NABP2, NDST1, NIN, NOP56, NREP, OFD1, ONECUT2, PEF1, PIGO, PJA2, PKN2, PNPLA2, POLR2D, POMT1, PPP2R1B, RACK1, RANBP1, RANGAP1, RAPGEF1, RBM10, RCC1, REL, RNASEK, RNF126, RPL10, RPL13, RPL13A, RPL18, RPL18A, RPL23, RPL3, RPL30, RPL4, RPLP2, RPS11, RPS3, SELENOH, SH3BP2, SIK1, SLC25A29, SLC37A3, SLC5A3, SLC71A1, SLC71A2, SPCS1, SPON1, SRRM2, SUN2, TELO2, TLR7, TMEM107, TMEM254, TMSB4X, TOMM22, TPT1, TUBA1B, UBA52, UBAP2, UBTD2, USP48, WDR74, YBX1, YES1, YWHAZ, ZNF277, ZNF354B
Column: DataSheet_1.xlsx-Sheet1-mRNAs_correlation_with_SNHG12_and_ELAVL1_r_means_correlation_coefficient_according_to_Starbase_databases
Caption: in PCR. GAPDH and ACTB were used as internal controls. Primers are listed in **Supplementary 1**  Click here for additional data file

Paper: PMC8236831
